Gene lists read by software from the paper's tables and supplementary files (Rummagene). Names were converted to human gene symbols, whatever the organism studied; row order is not kept.

Genes (16): ATF6B, C2, C4A, CREB3L4, EHBP1, ISLR2, MMP7, PLG, POGLUT3, PPA2, PRSS3, PYY, SERPINA1, SERPINA3, TNFRSF6B, TPM3
Column: main.nxml-Table_1-Prostate_cancer_outcome

Genes (1931): A1BG, A4GALT, A4GNT, AARS1, ABHD10, ABL1, ABL2, ABLIM3, ACAA1, ACADM, ACADSB, ACADVL, ACAP2, ACAT1, ACAT2, ACBD7, ACE, ACHE, ACOT13, ACOT8, ACP1, ACP5, ACP6, ACVRL1, ACY1, ACYP2, ADA2, ADAM12, ADAM19, ADAM22, ADAM23, ADAM29, ADAMTS13, ADAMTS15, ADAMTS4, ADAMTS5, ADAMTSL1, ADAMTSL2, ADGRE2, ADGRF5, ADGRG1, ADH1A, ADH1B, ADH4, ADH5, ADH6, ADH7, ADI1, ADIPOQ, ADM, ADSS1, AFM, AFP, AGAP2, AGER, AGFG1, AGRN, AGRP, AGT, AHSG, AIF1, AIF1L, AK1, AKR1A1, AKR1B1, AKR1C1, AKR1C3, AKR1C4, AKR7A2, AKR7A3, AKT2, ALAD, ALCAM, ALDH1A1, ALDH2, ALDH3A1, ALDH3B1, ALDH6A1, ALDOB, ALDOC, ALKBH3, ALOX15B, ALPG, ALPP, AMBP, AMIGO2, AMY1A, AMY2A, AMY2B, ANAPC7, ANG, ANGPT1, ANGPT2, ANGPTL1, ANGPTL3, ANGPTL4, ANKRD27, ANKRD46, ANTXR2, ANXA1, ANXA11, ANXA2, ANXA4, ANXA5, AOC1, AP1G2, AP2A2, APCDD1, APCS, APLP2, APMAP, APOA1, APOA4, APOA5, APOB, APOBEC3G, APOC1, APOC3, APOE, APOF, APOH, APOL1, APOL3, APOM, APP, ARB2A, ARF4, ARFIP1, ARG1, ARG2, ARHGAP25, ARHGAP45, ARHGEF25, ARL3, ARPC1B, ARPP19, ARRB1, ARSA, ARSB, ARSK, ART3, ART4, ASAH2, ASIP, ASL, ASPH, ASPN, ASRGL1, ATF6, ATF6B, ATOX1, ATP1B2, ATP2A3, ATP4B, ATRN, ATXN3, AXIN2, AZGP1, AZU1, B3GALT6, B3GLCT, B3GNT2, B3GNT8, B4GALT1, B4GALT2, B4GALT3, B4GALT5, B4GALT6, B4GALT7, BAG4, BCAM, BCAN, BCAT2, BCHE, BDH2, BDNF, BET1L, BID, BLVRA, BMP7, BMPER, BOC, BOLA1, BOLA3, BPHL, BPI, BPIFA2, BPIFB1, BPNT1, BPNT2, BRSK2, BST1, BTC, BTD, BTN3A3, BTNL8, BUB1, C1GALT1C1, C1QBP, C1QC, C1QL1, C1QTNF3, C1QTNF5, C1QTNF9, C1RL, C1orf198, C1orf56, C2, C3, C4A, C4BPA, C5, C6, C7, C8A, C8G, C9, CA1, CA10, CA11, CA13, CA3, CA5B, CA6, CA8, CABLES2, CACNA2D3, CACYBP, CADM1, CADM3, CADM4, CALCA, CALCB, CALCOCO2, CAMKK1, CAMP, CANT1, CAPG, CAPN2, CAPNS1, CARD9, CARS1, CASP3, CASP8, CASS4, CAT, CBL, CBLN1, CBLN4, CBR1, CBR3, CBX7, CCDC126, CCDC134, CCDC80, CCL11, CCL14, CCL15, CCL16, CCL17, CCL18, CCL19, CCL20, CCL21, CCL22, CCL23, CCL25, CCL27, CCL28, CCL3, CCL3L3, CCL4, CCL4L1, CCL5, CCL7, CCL8, CCM2, CCN2, CCN4, CCN5, CCNH, CCS, CCT5, CD109, CD14, CD160, CD163, CD177, CD200, CD200R1, CD207, CD209, CD244, CD274, CD300A, CD300C, CD300E, CD33, CD34, CD36, CD38, CD4, CD40, CD46, CD48, CD55, CD58, CD59, CD63, CD68, CD7, CD72, CD8A, CDCP1, CDH1, CDH11, CDH17, CDH5, CDHR5, CDKN1B, CDNF, CDON, CEACAM8, CEL, CELA2A, CEMIP2, CEP57, CERT1, CETN3, CFB, CFD, CFH, CFHR1, CFHR2, CFHR3, CFHR4, CFHR5, CFI, CFL2, CFP, CGA, CHAD, CHGA, CHGB, CHI3L1, CHI3L2, CHIC2, CHIT1, CHKB, CHL1, CHMP2B, CHMP3, CHP1, CHRD, CHRDL2, CHST1, CHST11, CHST12, CHST15, CHST4, CHST9, CILP, CINP, CIRBP, CKB, CKM, CKMT1B, CKMT2, CLC, CLEC10A, CLEC11A, CLEC12A, CLEC1B, CLEC3B, CLEC4C, CLIC5, CLINT1, CLMP, CLN5, CLPS, CLSTN1, CLSTN2, CMBL, CMPK1, CNDP1, CNN1, CNP, CNPY3, CNRIP1, CNTFR, CNTN1, CNTN2, CNTN4, CNTN5, CNTNAP2, COCH, COL10A1, COL11A2, COL15A1, COL18A1, COL1A1, COL20A1, COL2A1, COL3A1, COL6A1, COL6A2, COL6A3, COL9A1, COLEC10, COLEC11, COLEC12, COLGALT1, COLGALT2, COMMD7, COMP, CP, CPA4, CPB1, CPB2, CPLX1, CPM, CPN2, CPNE1, CPOX, CPQ, CPXM1, CPZ, CR1, CR2, CRABP2, CRADD, CRAT, CREB3L4, CREG1, CRELD1, CRHBP, CRIPTO, CRISP2, CRISPLD2, CRKL, CRLF1, CRNN, CROT, CRP, CRTAC1, CRTAM, CRYBB1, CRYGD, CRYZ, CSF1, CSF1R, CSF2RB, CSGALNACT2, CSK, CSN1S1, CSNK1G2, CSNK2B, CSRP1, CST1, CST2, CST3, CST4, CST5, CST6, CST7, CSTB, CTRB1, CTRB2, CTSB, CTSC, CTSD, CTSF, CTSH, CTSL, CTSO, CTSS, CTSV, CTSZ, CX3CL1, CXCL1, CXCL10, CXCL11, CXCL12, CXCL16, CXCL2, CXCL5, CXCL6, CXCL8, CXCL9, CYB5A, CYB5D2, CYB5R2, CYGB, CYRIB, CYTIP, CYTL1, DAPK2, DAPP1, DARS1, DARS2, DBI, DBNL, DCBLD2, DCLK1, DCN, DCTD, DCTPP1, DCXR, DDC, DDOST, DDT, DDX19A, DDX19B, DDX39B, DECR2, DEF6, DEFA5, DEFB1, DEFB104B, DEFB108B, DEFB119, DEFB4B, DERL1, DHX58, DKK1, DKK2, DKK3, DKK4, DKKL1, DLD, DLK1, DLK2, DLL1, DLL4, DNAJB1, DNAJB11, DNAJB12, DNAJB14, DNAJB4, DNAJB6, DNAJC10, DNAJC17, DNAJC30, DNER, DNPH1, DPEP1, DPEP2, DPP7, DPT, DPY30, DSC2, DSG1, DSG2, DTD1, DTD2, DTYMK, DUSP28, DUT, DYNAP, DYNLL2, EBI3, ECH1, ECHS1, ECI1, ECI2, ECM1, EDA, EDAR, EDIL3, EFEMP1, EFNA3, EFNB1, EFNB2, EFS, EGF, EGFL6, EGFLAM, EGFR, EGLN1, EHBP1, EIF1AD, ELANE, ELL2, ELMO1, EMILIN3, ENDOU, ENG, ENGASE, ENO2, ENO3, ENPEP, ENPP2, ENPP5, ENPP6, ENPP7, ENSA, ENTPD1, ENTPD5, ENTPD6, EPB41, EPHA1, EPHA10, EPHA2, EPHA4, EPHA5, EPHB1, EPHB2, EPHB4, EPHB6, EPO, ERAP1, ERAP2, ERBB3, EREG, ERLEC1, ERN1, ERO1B, ESAM, ESD, ESM1, ESS2, ETFA, EVA1C, EVL, F10, F11, F13B, F2, F2R, F3, F5, F7, F8, F9, FABP1, FABP2, FABP4, FAH, FAHD1, FAIM, FAM107A, FAM151A, FAM162A, FAM171B, FAM177A1, FAM20A, FAM20B, FAM234B, FAM24B, FAM3B, FAM3D, FAP, FAS, FASN, FBLN1, FBLN5, FBP1, FBP2, FCER2, FCGR2A, FCGR2B, FCGR3A, FCGR3B, FCMR, FCN1, FCN2, FCN3, FCRL1, FCRL3, FCRL4, FCRL6, FCRLB, FER, FETUB, FGA, FGF2, FGF23, FGF7, FGFBP1, FGFBP3, FGFR1, FGFR3, FGG, FGL1, FGR, FH, FHIT, FIS1, FJX1, FKBP1B, FKBP2, FKBP4, FKBP7, FLII, FLRT2, FLRT3, FLT4, FMOD, FN1, FOLH1, FOLR2, FOLR3, FOXJ2, FOXO3, FRZB, FST, FSTL1, FSTL3, FSTL4, FSTL5, FTCD, FTL, FUT3, FUT5, FUT8, FXR1, G6PD, GAA, GABARAPL2, GADD45GIP1, GALNT10, GALNT13, GALNT16, GALP, GAS1, GAS6, GATM, GBP1, GC, GCA, GCDH, GCKR, GCLM, GCNT1, GCNT2, GCNT4, GDF15, GDI2, GFER, GFRA1, GFRA2, GFRAL, GGH, GGPS1, GHR, GHRL, GKN2, GLB1, GLCE, GLIPR1, GLIPR2, GLO1, GLRX, GLRX2, GLTPD2, GLUL, GLYAT, GM2A, GMFG, GMPR, GMPR2, GNLY, GNMT, GNPDA1, GNPNAT1, GNPTG, GNRH2, GOLM1, GP1BA, GP5, GP6, GPC1, GPC5, GPC6, GPCPD1, GPD1, GPNMB, GPR107, GPX7, GRAMD1C, GRAP2, GREM1, GREM2, GRHPR, GRP, GRPEL1, GSN, GSR, GSS, GSTA1, GSTM1, GSTM3, GSTM4, GSTO1, GSTP1, GSTT1, GSTT2B, GSTZ1, GUCA2B, GUK1, GUSB, GXYLT1, GZMA, GZMB, GZMK, GZMM, H1-10, H6PD, HADH, HAGH, HAPLN1, HAPLN4, HAVCR1, HAVCR2, HBEGF, HBQ1, HBZ, HDGF, HDGFL3, HDHD2, HDHD3, HEBP1, HEMK2, HERC4, HEXB, HEXIM1, HEXIM2, HGD, HGF, HGFAC, HHIP, HIBCH, HINT1, HIPK3, HJV, HK2, HLA-DQA2, HMG20B, HMOX1, HNRNPAB, HNRNPDL, HOMER2, HP, HPCAL1, HPGDS, HPSE, HPX, HRG, HS3ST3B1, HS6ST1, HS6ST3, HSD17B14, HSD17B7, HSF1, HSP90B1, HSPA13, HSPA1L, HSPA4, HSPB1, HSPG2, HTATIP2, HTN3, HTRA1, HYAL1, IBSP, ICAM1, ICAM4, ICAM5, ICOSLG, IDE, IDH1, IDI1, IDI2, IDO1, IDUA, IFI16, IFIT3, IFNA14, IFNA4, IFNA5, IFNAR1, IFNB1, IFNGR1, IFNGR2, IFNLR1, IGBP1, IGDCC4, IGF1R, IGF2R, IGFALS, IGFBP1, IGFBP3, IGFBP4, IGFBP5, IGFBP6, IGFBP7, IGFLR1, IGLL1, IGLON5, IGSF3, IGSF8, IGSF9, IHH, IL10RB, IL11RA, IL12B, IL12RB1, IL13RA1, IL15RA, IL16, IL17A, IL17B, IL17RA, IL17RB, IL17RD, IL18, IL18R1, IL18RAP, IL1R1, IL1R2, IL1RAP, IL1RN, IL20RA, IL22, IL22RA2, IL23R, IL25, IL27, IL27RA, IL2RA, IL2RB, IL33R, IL36G, IL36R, IL5RA, IL6, IL6R, IL6ST, IL7, IL7R, IL9, IMPA1, IMPDH1, INHBA, INHBB, INHBC, INPP5B, INSIG1, INSL3, INSL5, INSR, IRAG1, IRAK4, IRF2, IRF3, ISCU, ISG15, ISLR2, ISOC1, ITGA2, ITIH1, ITIH2, ITIH3, ITIH4, ITIH5, ITLN1, ITPA, ITPKA, IVD, JAG1, JAG2, JAM3, JAML, JUN, JUND, KCNAB2, KDR, KIAA1549L, KIAA2013, KIF16B, KIR2DL3, KIR2DL4, KIRREL2, KL, KLB, KLC1, KLK10, KLK11, KLK12, KLK13, KLK14, KLK3, KLK4, KLK5, KLK7, KLK8, KLKB1, KLRB1, KNG1, KPNA6, KREMEN1, KRT1, KRT20, KRT5, KRTDAP, KYAT3, KYNU, LAG3, LAMB1, LAMC2, LANCL1, LAP3, LARGE1, LAYN, LBP, LCMT1, LCN1, LCN2, LCP1, LCT, LDHA, LDHC, LDLRAP1, LEAP2, LECT2, LEFTY2, LEP, LEPR, LGALS2, LGALS3, LGALS3BP, LGALS4, LGALS8, LGALS9, LGALSL, LGMN, LGR4, LHB, LIFR, LILRA2, LILRA3, LILRA4, LILRA5, LILRA6, LILRB1, LILRB2, LILRB3, LILRB5, LIMA1, LINGO1, LINGO3, LIPF, LIPN, LMAN2, LMAN2L, LMNB1, LONP1, LOXL3, LPA, LPO, LRIG1, LRIG3, LRP10, LRP11, LRP12, LRP4, LRP8, LRPAP1, LRRC15, LRRC32, LRRC4B, LRRC4C, LRRC74A, LRRN1, LRRTM2, LRRTM4, LRTM2, LSAMP, LST1, LTBP4, LTF, LUM, LY75, LY9, LYN, LYPD3, LYPLAL1, LYVE1, LYZ, LZIC, MAD1L1, MAGI2, MAN1A1, MAN1A2, MAN1C1, MAN2B2, MANBA, MANEA, MANF, MANSC1, MANSC4, MAP2K1, MAPK1, MAPK12, MAPK13, MAPK14, MAPK3, MAPK8, MAPK9, MAPKAPK2, MAPRE1, MAPRE2, MARK3, MASP1, MATK, MATN2, MATN3, MATN4, MAX, MBL2, MCAM, MCEE, MCL1, MDGA1, MDGA2, MDK, MDM2, MET, METAP1, METTL24, MFAP1, MFAP2, MFAP4, MFGE8, MFNG, MGAT1, MGAT2, MGAT4B, MGAT4C, MGP, MIA, MIF, MINPP1, MLN, MLYCD, MMAB, MMP1, MMP10, MMP13, MMP16, MMP19, MMP2, MMP3, MMP7, MMP8, MMP9, MPG, MPIG6B, MPL, MPO, MPP7, MPPED2, MRC1, MRC2, MSMB, MSMP, MSR1, MSRA, MST1, MTAP, MTFR1, MTHFD1, MTHFD2, MTHFS, MTHFSD, MTIF3, MTMR6, MTPAP, MTRF1L, MUC4, MVD, MX1, MXRA7, MXRA8, MYBPC1, MYDGF, MYO6, MYOC, MYOM2, MYORG, MYZAP, MZB1, NAAA, NADK, NAE1, NAGK, NAGLU, NAGPA, NAGS, NANS, NAP1L4, NAPB, NAPG, NAXE, NBL1, NCAM1, NCAM2, NCAN, NCR1, NCR2, NCR3, NDE1, NDRG3, NDST1, NECTIN2, NECTIN4, NEFH, NEGR1, NEK7, NELL1, NETO1, NFASC, NFKB1, NFU1, NHEJ1, NID1, NID2, NISCH, NIT2, NLGN1, NLGN2, NLGN4X, NLRP4, NMB, NME1-NME2, NME4, NMRAL1, NMRK1, NMT2, NNMT, NOG, NOTCH1, NOTUM, NPDC1, NPL, NPLOC4, NPNT, NPPA, NPPB, NPTX1, NPTX2, NPTXR, NPW, NQO1, NQO2, NR1H2, NR4A1, NRBP1, NRCAM, NRP1, NRP2, NRXN3, NSF, NSG1, NT5C, NT5C2, NT5C3A, NT5C3B, NT5DC3, NT5E, NT5M, NTF3, NTM, NTN1, NTN4, NTNG1, NTRK2, NTRK3, NUCB1, NUDCD3, NUDT1, NUDT12, NUDT2, NUDT5, NUDT9, NUP210L, OAF, OAS1, OBI1, OBP2A, OBP2B, OGN, OLA1, OLFM1, OLFM2, OLFM3, OLFML3, OLR1, OMG, ORM1, OSBPL11, OSCAR, OSMR, OTC, OTUB2, OVCA2, OXT, P4HB, PACSIN3, PAICS, PALM, PAM, PANK3, PAPPA, PARK7, PARVA, PATE1, PATE4, PC, PCBD1, PCBD2, PCBP1, PCDH10, PCDH9, PCNP, PCOLCE, PCOLCE2, PCSK1, PCSK2, PCSK7, PCSK9, PCYOX1, PDCD1LG2, PDCD5, PDCD6, PDCD6IP, PDE3A, PDE4A, PDE5A, PDGFC, PDGFD, PDGFRA, PDGFRB, PDGFRL, PDIA3, PDIA5, PDK1, PDK2, PDLIM1, PDLIM4, PDXK, PEAR1, PEBP1, PECR, PENK, PEX14, PF4, PF4V1, PFKM, PGF, PGLS, PGLYRP1, PGLYRP2, PGLYRP3, PGM1, PGM2, PGP, PHEX, PHPT1, PI3, PIANP, PIGR, PIK3CG, PIK3R1, PILRA, PIP, PIP4K2A, PIR, PITPNA, PKDCC, PKLR, PLA2G12B, PLA2G2A, PLA2G7, PLA2R1, PLAAT2, PLAT, PLAU, PLAUR, PLCG1, PLCG2, PLD3, PLEK, PLEKHA1, PLEKHA7, PLG, PLOD2, PLTP, PLXDC2, PLXNA1, PLXNA4, PLXNB2, PLXNC1, PLXND1, PMEL, PMM1, PMM2, PMVK, PNKP, PNLIPRP1, PNP, POFUT1, POFUT3, POGLUT1, POGLUT3, POLI, POLM, POMGNT2, POR, POSTN, PPA1, PPA2, PPCS, PPFIA1, PPIC, PPID, PPIE, PPIL1, PPP1R14A, PPP1R1A, PPP3CA, PPT1, PRCP, PRDX1, PRDX3, PRDX6, PREP, PRG3, PRKCA, PRKCSH, PROC, PROK2, PROS1, PRPSAP1, PRPSAP2, PRSS1, PRSS22, PRSS27, PRSS3, PRSS57, PRSS8, PRTN3, PRXL2A, PSAP, PSAPL1, PSAT1, PSG3, PSG4, PSG5, PSG6, PSG9, PSMB1, PSMB4, PSMD7, PSMD9, PSME1, PSME2, PTEN, PTGDS, PTGES2, PTGFRN, PTGR1, PTGR3, PTHLH, PTK7, PTN, PTP4A2, PTPN2, PTPN6, PTPN7, PTPN9, PTPRJ, PTPRS, PTPRU, PTS, PTX3, PXDN, PXDNL, PYGL, PYY, PZP, QDPR, QPCT, QSOX1, QSOX2, RAB1A, RAB21, RAB22A, RAB26, RAB2B, RAB31, RAB6B, RAC3, RAD23B, RALB, RAP1GDS1, RARRES1, RARRES2, RBBP6, RBFOX2, RBM17, RBP1, RBP4, RBP5, RBP7, RCAN1, RCN1, RECQL, REG1A, REG1B, REG3A, REG3G, REG4, RELT, REN, REPIN1, RET, RETN, REXO2, RFESD, RFK, RGMA, RGMB, RGS18, RHOC, RIDA, RIGI, RIPK2, RMDN1, RNASE1, RNASE2, RNASE3, RNASE4, RNASE6, RNASET2, RNPC3, RNPEP, ROBO1, ROBO2, ROBO3, ROR1, ROR2, RPE, RPIA, RPN1, RPS6KA1, RRAS2, RRM1, RRM2B, RSPO1, RSPO3, RSPO4, RTN4IP1, RTN4R, RTP4, S100A12, S100A14, S100A16, S100A2, S100A4, S100A6, S100A7, SAA1, SAA2, SAA4, SAP30, SAR1A, SARS2, SAT2, SBDS, SCARA5, SCARF1, SCARF2, SCG3, SCGB3A1, SCGN, SCIN, SCO1, SCO2, SCUBE1, SCUBE3, SDCBP2, SDF2, SDF2L1, SDSL, SEC11C, SECTM1, SELE, SELENOW, SELL, SELP, SELPLG, SEMA3C, SEMA3E, SEMA3G, SEMA4A, SEMA4C, SEMA4D, SEMA5A, SEMA6A, SEMA6B, SEMA7A, SEPSECS, SERPINA1, SERPINA10, SERPINA11, SERPINA12, SERPINA3, SERPINA4, SERPINA5, SERPINA6, SERPINA9, SERPINB1, SERPINB13, SERPINB5, SERPINB8, SERPINC1, SERPINE1, SERPINE2, SERPINF1, SERPINF2, SERPING1, SERPINH1, SEZ6L, SF3B4, SFRP1, SFRP4, SFTPB, SFTPD, SGK3, SH2D1A, SH3BGRL2, SH3BGRL3, SH3BP2, SHBG, SHH, SHMT1, SIGLEC1, SIGLEC12, SIGLEC14, SIGLEC5, SIGLEC6, SIGLEC7, SIGLEC9, SIRPA, SIRPB1, SIRT2, SIRT3, SKIL, SLAMF6, SLAMF7, SLC22A16, SLC35B3, SLITRK1, SLITRK3, SLITRK5, SLITRK6, SLPI, SMAD1, SMAP1, SMC3, SMOC1, SMOC2, SMPD1, SMPDL3A, SNAP29, SNCA, SNPH, SNUPN, SNX1, SNX4, SNX8, SOD2, SOD3, SORBS3, SORCS1, SORD, SPARC, SPARCL1, SPATA20, SPHK1, SPHK2, SPINK1, SPINK2, SPINK4, SPINK5, SPINK6, SPINK7, SPINK8, SPINT1, SPINT2, SPINT3, SPOCK2, SPOCK3, SPON2, SPP1, SPRING1, SRA1, SRGN, SRI, SRL, SRSF7, SST, ST3GAL1, ST3GAL6, ST6GALNAC6, ST8SIA6, STAMBPL1, STARD5, STAT1, STAT3, STAT6, STC1, STIM1, STMN4, STX18, STX7, STX8, SULT1C2, SULT2A1, SUMO3, SUSD2, SV2A, SVEP1, SWAP70, SYK, SYT11, SYTL4, TAC1, TAFA5, TAGLN, TAGLN2, TALDO1, TAPBP, TAPBPL, TAX1BP3, TBCB, TBCE, TCEA2, TCL1A, TCN1, TCN2, TEC, TEK, TEPSIN, TES, TESC, TF, TFF1, TFF2, TFF3, TFPI, TFPI2, TFRC, TGFB1, TGFB2, TGFBI, TGFBR3, TGM2, TGM3, TGM4, THBD, THBS2, THBS3, THBS4, THG1L, THSD1, THYN1, TIE1, TIGAR, TIGIT, TIMD4, TIMP2, TIMP3, TIMP4, TINAGL1, TIRAP, TK1, TK2, TLE5, TLL1, TLR1, TLR2, TLR3, TLR4, TMEM106A, TMEM106B, TMEM132A, TMEM132B, TMEM132C, TMEM132D, TMEM167B, TMEM190, TMEM9, TMPO, TNC, TNFAIP3, TNFAIP6, TNFAIP8, TNFRSF10B, TNFRSF11A, TNFRSF11B, TNFRSF17, TNFRSF18, TNFRSF19, TNFRSF1A, TNFRSF1B, TNFRSF21, TNFRSF6B, TNFSF10, TNFSF11, TNFSF12, TNFSF13B, TNFSF14, TNFSF15, TNFSF8, TNR, TNXB, TOLLIP, TP53I3, TP63, TPI1, TPM1, TPM3, TPM4, TPO, TPP1, TPSAB1, TPST1, TPST2, TRDMT1, TREM1, TREM2, TREML1, TREML2, TRIM3, TSG101, TSLP, TSN, TSSC4, TSSK2, TSTD1, TTL, TTN, TWF1, TWSG1, TXNDC15, TXNDC5, TXNL4B, TXNRD1, TYMP, TYRO3, UAP1, UBASH3B, UBE2B, UBE2C, UBE2F, UBE2J1, UBXN2B, UCMA, UGDH, UGT1A6, UGT1A8, ULBP1, ULBP3, ULK3, UNC13A, UNC45A, UNC5B, UNC5C, UNC5D, UPP1, UROD, UROS, USP15, USP8, UST, UXS1, VAMP8, VAPA, VARS1, VASN, VAV1, VCAN, VEGFA, VEGFC, VIM, VIT, VNN2, VOPP1, VPS26A, VSIG2, VSIR, VTA1, VTN, VWA1, VWA2, VWC2, VWF, WARS1, WFDC1, WFDC12, WFDC2, WFDC5, WFIKKN1, WFIKKN2, WIF1, WWOX, XCL1, XCL2, XG, XRCC4, XXYLT1, YEATS4, YWHAB, YWHAE, ZFAND1, ZG16, ZG16B, ZNF264, ZYX
Column: mmc1.xlsx-S3-Gene_Name

Genes (10): C4A, HDGF, LAYN, MMP7, PLG, PRSS3, SERPINA1, SERPINA3, TNFRSF10B, TPM3
Column: mmc1.xlsx-S4-Protein

Paper: PMC11233900
